Paper: PMC11167707 (part 2 of 5)
Source: Rummagene, which extracts columns of genes from supplementary tables. Genes are given as human symbols even where the study used another organism, and not in the table's order.

Column: JCMM-28-e18392-s008.xlsx-up-regulated_mRNA-Unnamed_3
Genes (2460): A2M, ABCA1, ABCA13, ABCB4, ABCB7, ABCC3, ABCC4, ABCD1, ABHD14B, ABHD3, ABHD4, ABHD5, ABI3, ACE, ACKR3, ACP5, ACP6, ACSBG2, ACSM3, ACTA2, ACTG2, ACTL6A, ACTMAP, ACVRL1, ACY1, ADAM12, ADAM9, ADAMDEC1, ADAMTS12, ADAMTS15, ADAMTS5, ADAMTS6, ADAMTS7, ADAMTS9, ADAP2, ADGRE1, ADGRE2, ADGRE3, ADGRE5, ADGRG7, ADGRL4, ADH5, ADH6, ADH7, ADIG, ADM2, ADORA3, ADPRH, AEBP1, AEN, AFAP1L1, AGBL2, AGER, AGMO, AGPAT5, AGTRAP, AHCY, AIDA, AIM2, AIMP2, AJUBA, AK2, AKNAD1, ALDH3B1, ALG3, ALG6, ALG8, ALKBH2, ALOX15B, ALOX5AP, ALYREF, AMDHD1, ANAPC11, ANG, ANGPT2, ANGPTL2, ANKFN1, ANKRD22, ANKRD53, ANO6, ANP32B, ANPEP, ANTXR1, ANTXR2, ANXA1, ANXA2, ANXA2R, ANXA5, AOC1, AP4M1, APH1A, APLN, APOBEC3B, APOBEC3C, APOBEC3D, APOBEC3F, APOBEC3G, APOC1, APOL4, APOL6, APOM, APRT, AQP1, AR, ARAF, ARAP3, ARF4, ARHGAP11A, ARHGAP11B, ARHGAP15, ARHGAP18, ARHGAP42, ARHGDIB, ARHGEF19, ARHGEF26, ARHGEF39, ARHGEF6, ARL11, ARL14EPL, ARL6IP6, ARMCX6, ARPC1B, ARR3, ARSD, ARSL, ASB9, ASF1B, ASIP, ASPM, ASPN, ATAD2, ATAD5, ATF5, ATG4A, ATP10D, ATP4B, ATP5MF, ATP5MGL, ATP6V0D2, ATP6V0E1, ATP6V1B1, ATP8B3, ATRAID, AURKA, AURKB, B2M, B3GALT9, B3GNT5, B4GALT1, B4GALT4, BACC1, BACE2, BAK1, BANF1, BARD1, BARHL1, BATF, BATF2, BAX, BAZ1A, BBOX1, BCHE, BCL2A1, BCL2L11, BCL2L12, BCL3, BCL6B, BCL7C, BCO1, BEST2, BEST3, BET1, BGN, BIRC5, BLM, BLOC1S1, BLOC1S5, BMF, BMP1, BOC, BORA, BPI, BPIFB2, BRAT1, BRCA1, BRCA2, BRI3, BRIP1, BST1, BST2, BTG1, BTG3, BTK, BTN2A2, BTN3A1, BTN3A2, BTN3A3, BUB1, BUB1B, BUD31, BZW1, C14orf119, C18orf54, C1QA, C1QB, C1QC, C1QTNF1, C1QTNF5, C1QTNF6, C1R, C1RL, C1S, C1orf162, C1orf226, C1orf53, C1orf54, C1orf94, C2, C21orf58, C2orf66, C2orf68, C3, C3AR1, C3orf38, C4orf46, C5AR1, C5orf63, C6orf118, C6orf15, C6orf52, C7orf57, C8orf33, C8orf76, C8orf88, C9orf50, CA12, CA3, CA9, CABP4, CACNA2D4, CALCRL, CALD1, CALHM5, CALHM6, CALR, CALU, CAMP, CAPG, CAPN5, CAPN6, CARD16, CARD6, CARD8, CASP1, CASP2, CASP3, CASP4, CASP5, CASP6, CASP7, CASP8, CASZ1, CATSPER1, CAV1, CAVIN1, CBFB, CBX2, CBX3, CC2D2A, CCDC102A, CCDC102B, CCDC125, CCDC15, CCDC150, CCDC167, CCDC18, CCDC40, CCDC71, CCDC80, CCDC81, CCL25, CCL5, CCN2, CCNA2, CCNB1, CCNB2, CCNJL, CCR1, CCR3, CCR5, CCRL2, CCZ1, CCZ1B, CD101, CD14, CD151, CD163, CD164, CD180, CD1D, CD2, CD207, CD248, CD276, CD28, CD300A, CD300C, CD300LB, CD300LF, CD302, CD320, CD33, CD36, CD37, CD4, CD40, CD44, CD48, CD53, CD58, CD63, CD70, CD72, CD74, CD80, CD86, CD9, CD93, CD99, CDA, CDC20, CDC25A, CDC25C, CDC45, CDC6, CDCA2, CDCA3, CDCA4, CDCA5, CDCA7, CDCA7L, CDCA8, CDCP1, CDH11, CDH15, CDK1, CDK15, CDK2, CDK2AP1, CDK4, CDK6, CDKN1A, CDKN2C, CDKN3, CDT1, CEACAM1, CEACAM4, CEBPB, CEBPD, CELSR1, CENPA, CENPE, CENPF, CENPH, CENPI, CENPK, CENPL, CENPM, CENPQ, CENPS, CENPU, CENPW, CEP135, CEP152, CEP55, CER1, CETP, CFAP107, CFAP141, CFAP144, CFAP210, CFAP77, CFAP96, CFI, CGAS, CHAC2, CHCHD2, CHCHD3, CHEK1, CHEK2, CHI3L1, CHI3L2, CHIC2, CHRNA9, CHST14, CIAO2A, CIB1, CIITA, CILP, CIMAP1B, CIMAP3, CIP2A, CISH, CKAP2, CKAP2L, CKAP4, CKM, CKS1B, CKS2, CLCF1, CLDN23, CLDN7, CLEC12A, CLEC18A, CLEC18B, CLEC18C, CLEC1A, CLEC2B, CLEC2D, CLEC4D, CLEC4E, CLEC4F, CLEC5A, CLIC1, CLIC4, CLNK, CLSPN, CLTRN, CMKLR1, CMTM3, CMTM6, CMTM7, CNBD2, CNGA3, CNN2, CNN3, CNPY4, CNTLN, COA4, COL1A1, COL1A2, COL22A1, COL3A1, COL4A1, COL4A2, COL4A6, COL5A1, COL5A2, COL6A1, COL6A2, COL8A1, COLGALT1, COMMD10, COMMD6, COPZ1, COPZ2, COQ2, COTL1, COXFA4L2, COXFA4L3, CP, CPA6, CPNE1, CPNE3, CPSF3, CPSF4, CPSF4L, CPVL, CPXM1, CREB3L4, CRIP1, CRISPLD1, CRLS1, CROT, CRYZ, CSF1, CSNK2A3, CSPG4, CSRP2, CSRP3, CST7, CSTA, CTCFL, CTDSP1, CTHRC1, CTNNAL1, CTPS2, CTSB, CTSC, CTSK, CTSL, CTSO, CTSS, CTSW, CTSZ, CUBN, CXCL10, CXCL11, CXCL16, CXCL9, CXCR2, CXCR4, CXCR6, CYBA, CYBB, CYP19A1, CYP20A1, CYP27B1, CYREN, CYTIP, CYTL1, DAB2, DAD1, DAP, DARS1, DBF4, DBI, DCAF12, DCAF13, DCLRE1B, DDB2, DDIAS, DDOST, DDR1, DDX11, DDX39A, DDX60, DDX60L, DENND2A, DENND2D, DEPDC1, DEPDC1B, DERA, DESI2, DHFR, DHRS13, DHRS3, DHRS4, DHRS4L2, DHRSX, DHX40, DIAPH3, DISC1, DISP1, DKKL1, DLGAP5, DMBX1, DMP1, DMRTA2, DNAAF19, DNAAF3, DNAAF4, DNAAF5, DNAH11, DNAI3, DNAI4, DNAJC22, DNAJC5B, DNALI1, DNASE2, DOCK6, DOK1, DOK2, DOK3, DOK5, DONSON, DPEP1, DPH5, DPM3, DPPA4, DPY19L1, DPYD, DPYSL3, DRAM1, DRAM2, DRC9, DSCC1, DSE, DSN1, DTL, DTX3L, DTYMK, DUSP6, DYNC2I2, DYNLT1, DYRK3, DZIP1L, E2F2, E2F5, E2F7, E2F8, EBF2, EBPL, ECI1, ECI2, ECM2, ECSCR, ECT2, EDA2R, EDEM2, EDN2, EDNRA, EEF1A1, EEF1AKMT3, EEF1AKMT4, EEF1B2, EEF2KMT, EFEMP1, EFEMP2, EFHC1, EFNA4, EFNB1, EGFLAM, EGFR, EHD2, EHD4, EIF2S3B, EIF3CL, EIF3E, EIF4A3, EIF4EBP1, EIF5A, EIF5AL1, ELF1, ELF4, ELK3, ELN, EMCN, EME1, EMG1, EMILIN1, EMILIN2, EMP1, EMP3, EN1, EN2, ENG, ENKUR, ENO3, ENPEP, ENTR1, EPCIP, EPHA1, EPHA2, EPHB4, EPO, EPS8L1, EPSTI1, ERBB2, ERCC6L, ERGIC1, ERGIC3, ERH, ERI1, ERICH4, ERP27, ESAM, ESCO2, ESM1, ESPL1, ETHE1, ETS1, ETV1, ETV2, ETV4, ETV6, EVA1A, EVC2, EVI2B, EVX2, EXO1, EXOC3L2, EZH2, F11R, F2R, F2RL1, F2RL2, F2RL3, F8A3, FAAP24, FABP7, FADD, FAM110A, FAM111A, FAM111B, FAM114A1, FAM114A2, FAM124B, FAM156B, FAM177B, FAM186B, FAM20A, FAM20C, FAM234A, FANCA, FANCC, FANCD2, FANCE, FANCI, FAS, FAU, FBL, FBLIM1, FBP1, FBXO39, FBXO4, FBXO43, FBXO5, FBXO8, FBXW8, FCER1G, FCGBP, FCGR1A, FCGR2A, FCGR2B, FCGR2C, FCGR3A, FCGR3B, FCGRT, FCMR, FCN3, FERMT3, FGFBP2, FGL2, FHDC1, FHL3, FIBIN, FILIP1L, FIRRM, FJX1, FKBP10, FKBP1C, FKBP5, FKBP7, FKBP9, FLNA, FLT4, FLVCR2, FMO1, FMO4, FMOD, FN1, FNDC11, FNDC3B, FOLR1, FOSL1, FOXD1, FOXD3, FOXJ1, FOXM1, FOXS1, FPR1, FPR2, FPR3, FRMD8, FRRS1, FSTL1, FTL, FUCA2, FXYD5, FYB1, FZD1, FZD2, FZD7, G6PC3, GAB3, GADD45A, GAL3ST4, GALK1, GALM, GALNT1, GALNT10, GALNT5, GAPT, GARIN2, GART, GAS1, GAS2L3, GATA3, GATA4, GBE1, GBGT1, GBP1, GBP2, GBP3, GBP5, GBX2, GDF15, GEM, GEN1, GFI1, GGH, GGT5, GIMAP2, GINS1, GINS2, GINS3, GINS4, GJA3, GJA4, GJC1, GLA, GLB1, GLB1L, GLI2, GLIPR1, GLIPR2, GLIS3, GLMP, GLYCTK, GMFG, GMNN, GNAI3, GNB2, GNB4, GNG11, GNG12, GNG5, GNG5B, GNGT2, GNS, GOLIM4, GON7, GORAB, GPBAR1, GPC2, GPHRA, GPN1, GPNMB, GPR141, GPR157, GPR160, GPR18, GPR34, GPR4, GPR65, GPR82, GPR84, GPSM3, GPX1, GPX3, GPX7, GPX8, GRAP, GRHL3, GRN, GSC, GSDMD, GSDME, GSTCD, GSTK1, GSTP1, GSTT2, GSX1, GTF2H2, GTF2H2C, GTF2IRD2, GTF2IRD2B, GTSE1, GTSF1, GUSB, GYPC, GZMA, GZMH, GZMK, H1-2, H1-3, H1-5, H2AC11, H2AC12, H2AC13, H2AC14, H2AC16, H2AC18, H2AC19, H2AC20, H2AC8, H2AX, H2BC11, H2BC12, H2BC12L, H2BC17, H2BC9, H3-3A, H3-5, H3C10, H3C12, H3C2, H3C3, H3C7, H3C8, H4C11, H4C14, H4C15, H4C9, HAL, HAND2, HAPLN3, HAS2, HASPIN, HAT1, HAUS1, HAUS4, HAUS5, HAUS8, HAVCR2, HBG1, HBP1, HCK, HCLS1, HCST, HDAC1, HEBP2, HELLS, HELZ2, HERC5, HES6, HESX1, HEXB, HEY1, HEYL, HFE, HIBADH, HIF1A, HILPDA, HJURP, HK2, HLA-A, HLA-B, HLA-C, HLA-DMA, HLA-DMB, HLA-DOA, HLA-DOB, HLA-DPA1, HLA-DPB1, HLA-DQA1, HLA-DQA2, HLA-DQB1, HLA-DRA, HLA-DRB1, HLA-E, HLA-F, HLX, HM13, HMBS, HMCN1, HMG20B, HMGA2, HMGB2, HMGN1, HMGN2, HMGN4, HMMR, HMOX1, HNF4G, HNMT, HNRNPA1, HNRNPA1L3, HNRNPAB, HNRNPCL1, HNRNPF, HOMER3, HOXA1, HOXA10, HOXA11, HOXA13, HOXA2, HOXA3, HOXA4, HOXA5, HOXA6, HOXA7, HOXA9, HOXB13, HOXB2, HOXB3, HOXB4, HOXB5, HOXB6, HOXB7, HOXB8, HOXB9, HOXC10, HOXC11, HOXC13, HOXC4, HOXC5, HOXC6, HOXC8, HOXC9, HOXD10, HOXD11, HOXD12, HOXD13, HOXD3, HOXD4, HOXD8, HOXD9, HP, HPD, HPSE, HRCT1, HROB, HS3ST3A1, HS3ST3B1, HSCB, HSD17B10, HSD3B7, HSPA6, HSPB1, HSPB6, HSPE1, HSPG2, HTRA3, HTRA4, HVCN1, HYAL2, IBSP, ICAM3, ID3, ID4, IDH1, IDO1, IFI16, IFI35, IFI44, IFIH1, IFITM2, IFITM3, IFNAR2, IFNGR2, IFNLR1, IFRD2, IFT52, IFT56, IGDCC4, IGF2BP1, IGF2BP2, IGF2BP3, IGFBP1, IGFBP2, IGFBP3, IGFBP4, IGFBP5, IGFBP7, IGFL3, IGFLR1, IGSF5, IGSF6, IKBIP, IKBKB, IKBKE, IL10, IL10RA, IL13RA1, IL15, IL15RA, IL17B, IL17RD, IL18, IL18BP, IL18RAP, IL1R2, IL1RAP, IL20RB, IL27, IL2RA, IL2RB, IL2RG, IL32, IL4, IL4I1, IL7, ILF2, INAVA, ING3, INMT, INTS12, IPO4, IQGAP1, IQGAP2, IQGAP3, IQUB, IRAK1, IRAK4, IRF1, IRF7, IRX3, IRX5, ISG20, ISL2, ITGA1, ITGA4, ITGA5, ITGA7, ITGB1, ITGB2, ITGB3, ITGB3BP, ITGB8, ITPRIP, ITPRIPL1, JAG1, JAM2, JPT2, JTB, KANK2, KATNA1, KCNE3, KCNE4, KCNJ8, KCNMB1, KCNQ1, KCTD14, KDELR1, KDELR2, KDELR3, KDR, KIAA0040, KIF11, KIF14, KIF15, KIF18A, KIF18B, KIF20A, KIF20B, KIF23, KIF24, KIF2C, KIF4A, KIFC1, KIRREL1, KLHDC7B, KLHDC8A, KLHL13, KNL1, KNTC1, KPNA2, KRCC1, KRT10, KRT36, KYNU, L3HYPDH, LAG3, LAIR1, LAMA4, LAMA5, LAMB1, LAMB2, LAMB4, LAMC1, LAMP3, LAMTOR5, LAP3, LAPTM4A, LAPTM4B, LAPTM5, LAT2, LATS2, LAX1, LBH, LBR, LBX1, LBX2, LCAT, LCK, LCP1, LCP2, LCTL, LDAH, LDLRAD3, LEF1, LEFTY2, LEMD1, LEPROT, LFNG, LGALS1, LGALS3, LGALS3BP, LGALS9, LGALS9B, LGALS9C, LHFPL2, LHX9, LIF, LILRA2, LILRA5, LILRA6, LILRB2, LILRB3, LILRB4, LIMA1, LIMD1, LIMS1, LIN9, LITAF, LMAN2, LMAN2L, LMNB1, LOX, LOXL1, LOXL2, LOXL3, LPAR6, LPCAT3, LPL, LRGUK, LRP10, LRP5, LRR1, LRRC15, LRRC17, LRRC25, LRRC36, LRRC46, LRRC71, LRRC74A, LRRCC1, LRRN4CL, LSM12, LSM2, LSM5, LSM7, LSP1, LST1, LTB4R, LTBP1, LTF, LUM, LVRN, LXN, LY6G5C, LY86, LY9, LY96, LYAR, LYN, LYPD1, LYPLA1, LYSET, LYZ, MACC1, MAD2L1, MAD2L2, MAFB, MAGEA12, MAGEB17, MAGED4, MAGED4B, MAGT1, MAK, MALSU1, MAML2, MAN2B1, MANF, MAP1LC3C, MAP3K1, MAP3K20, MAP3K7CL, MAP7D3, MAPK7, MAPKAPK2, MAPKAPK3, MAPRE1, MARCHF3, MARVELD1, MARVELD3, MASP1, MATN2, MBOAT1, MCL1, MCM10, MCM2, MCM3, MCM5, MCM6, MCM7, MCM8, MCOLN2, MCUB, MDFI, MDFIC, MDK, MED20, MEF2B, MELK, MEOX2, MEST, METRN, METTL23, MEX3A, MEX3C, MFAP2, MFAP4, MFNG, MFSD1, MGME1, MGP, MGST2, MICB, MIDN, MIF4GD, MILR1, MIMS2, MIOX, MIS12, MIS18A, MISFA, MIX23, MKI67, MKS1, MMEL1, MMP11, MMP14, MMP19, MMP2, MMP25, MMP7, MMP9, MMRN1, MND1, MNS1, MNX1, MOB1A, MORC4, MOSPD1, MOSPD3, MOV10, MPZL1, MPZL2, MR1, MRC2, MREG, MRPL11, MRPL13, MRPL36, MS4A14, MS4A4A, MS4A4E, MS4A6A, MS4A6E, MS4A7, MSH5, MSI1, MSN, MSR1, MSRB1, MSX1, MT1X, MT2A, MTBP, MTFP1, MTFR1, MTFR2, MTHFD2, MTMR11, MUC1, MVB12A, MXD3, MXRA5, MXRA8, MYB, MYBL2, MYBPH, MYC, MYCBP, MYD88, MYDGF, MYL12A, MYL6, MYL9, MYMX, MYO1C, MYO1F, MYO1G, MYOF, NAALADL1, NACA2, NAGA, NAGLU, NAGS, NAIP, NAMPT, NAT1, NBPF10, NBPF11, NBPF14, NBPF15, NBPF26, NBPF8, NBPF9, NCAPD2, NCAPG, NCAPG2, NCAPH, NCF1, NCF2, NCF4, NCK1, NCKAP1L, NDC80, NDE1, NECAP2, NECTIN2, NEDD1, NEDD4, NEDD9, NEIL3, NEK2, NEK6, NEMP1, NES, NEURL3, NEXN, NFAM1, NFE2L3, NIBAN1, NIBAN2, NID1, NID2, NIFK, NINJ1, NIPSNAP2, NKG7, NKIRAS2, NKX2-5, NKX3-2, NLRC5, NLRP11, NMB, NME1, NME4, NMI, NNMT, NOD2, NODAL, NONO, NOP10, NOTCH3, NOX4, NPC1L1, NPC2, NPIPA2, NPIPA9, NPIPB12, NPIPB13, NPIPB5, NPIPB9, NPL, NPM1, NR2C2AP, NR5A2, NRM, NRP1, NRP2, NSUN7, NT5DC2, NTMT2, NTN1, NUAK2, NUDT1, NUF2, NUP107, NUP160, NUP205, NUP35, NUP37, NUPR1, NUSAP1, NXF3, NXT1, NXT2, OAS1, OAS3, ODC1, OIP5, OLFML1, OLFML2A, OLFML2B, OLFML3, OMP, OR2B6, OR51E1, ORAI1, ORAI3, ORC1, ORC6, ORMDL2, OSMR, OSR2, OST4, OSTC, OTP, OVOL3, OXSM, P2RY8, P3H1, P3H2, P3H4, P4HA1, P4HB, PABPC1, PABPC1L, PABPC3, PABPC4L, PAICS, PALLD, PAPSS2, PARL, PARP12, PARP14, PARP15, PARP4, PARP9, PARPBP, PARVG, PATL1, PAX3, PBK, PBX3, PCDH12, PCDH18, PCLAF, PCNA, PCOLCE, PCTP, PDCD1LG2, PDE6A, PDE6G, PDGFC, PDIA4, PDIA5, PDIA6, PDLIM1, PDLIM3, PDLIM7, PDPN, PDZD11, PEAK3, PECAM1, PET100, PEX2, PFKFB4, PFN1, PFN4, PGAM4, PGAP6, PGF, PGLS, PGM2, PHC2, PHETA2, PHEX, PHF19, PHLDA1, PI3, PI4K2B, PIF1, PIGF, PIH1D2, PIK3AP1, PIK3CG, PIK3R5, PIK3R6, PILRA, PIMREG, PINLYP, PIPOX, PITX1, PKMYT1, PKN3, PLA2G2A, PLA2G4A, PLAAT4, PLAC1, PLAC8, PLAT, PLAU, PLAUR, PLBD1, PLEK2, PLEKHA4, PLEKHF2, PLEKHG2, PLEKHG7, PLEKHH3, PLEKHN1, PLEKHS1, PLGRKT, PLIN2, PLIN3, PLK1, PLK4, PLOD1, PLOD2, PLOD3, PLP2, PLSCR1, PLSCR2, PLTP, PLVAP, PMEL, PMF1, PMFBP1, PNP, POC1A, POFUT1, POGLUT2, POGLUT3, POLA1, POLA2, POLD1, POLD2, POLE, POLE2, POLQ, POLR1H, POLR2G, POLR2J, PON2, POP5, POPDC2, POSTN, POT1, POTEE, POTEF, POTEG, POTEI, POTEJ, POTEM, POU3F2, POU5F1B, PPIA, PPIAL4A, PPIAL4C, PPIAL4G, PPIB, PPIC, PPIH, PPIL3, PPP1R14B, PPP1R18, PPP1R2B, PPP1R35, PPP1R3B, PPP4C, PRAME, PRCP, PRDM1, PRDX4, PRELID1, PRF1, PRICKLE3, PRIM1, PRIM2, PRIMPOL, PRKD1, PRKD2, PRKD3, PRKX, PRMT2IP, PROCR, PROS1, PRPH, PRR11, PRR32, PRR33, PRRC1, PRRX1, PRSS23, PRXL2C, PSENEN, PSMB10, PSMB8, PSMB9, PSMC3IP, PSME1, PSME2, PSORS1C1, PSPH, PSRC1, PSTPIP2, PTBP1, PTCRA, PTGFRN, PTGIR, PTGS1, PTK7, PTN, PTP4A3, PTPN12, PTPN22, PTPN6, PTPN7, PTPRZ1, PTTG1, PTTG1IP, PTX3, PXDC1, PXDN, PXDNL, PXMP2, PYCARD, PYCR1, PYGL, RAB13, RAB20, RAB27A, RAB31, RAB32, RAB34, RAB38, RAB42, RAB5IF, RAC2, RACGAP1, RACK1, RAD18, RAD51, RAD51AP1, RAD51B, RAD54B, RAD54L, RAI14, RAMACL, RAMP2, RAP1B, RASEF, RASGRP4, RAVER1, RBBP8, RBL1, RBM38, RBM43, RBM47, RBM7, RBMS1, RBMX, RBP1, RBPMS, RCC1, RCC2, RCN1, RCN3, RDH10, RDH5, RDM1, RDX, RECQL, RECQL4, REEP4, RELL1, REST, RFC2, RFC3, RFC4, RFWD3, RFX2, RFXANK, RGL2, RGMA, RGPD5, RGS1, RGS18, RGS19, RHAG, RHBDF1, RHOC, RHOH, RHOJ, RHPN2, RIBC1, RIMBP3C, RIN3, RIPK3, RIPOR3, RIT1, RMI1, RMI2, RNASE10, RNASE2, RNASE3, RNASE4, RNASE6, RNASEH2A, RND2, RND3, RNF122, RNF135, RNF151, RNFT1, RNPEP, ROBO4, ROMO1, RP2, RP9, RPA3, RPE65, RPEL1, RPIA, RPL10, RPL10A, RPL12, RPL13, RPL13A, RPL18, RPL18A, RPL19, RPL21, RPL22L1, RPL23, RPL23A, RPL24, RPL26L1, RPL27, RPL27A, RPL29, RPL30, RPL32, RPL35, RPL35A, RPL36, RPL39, RPL41, RPL5, RPL7, RPL7A, RPL8, RPL9, RPLP0, RPLP1, RPLP2, RPN2, RPS10, RPS11, RPS13, RPS14, RPS15, RPS15A, RPS16, RPS18, RPS19, RPS2, RPS21, RPS26, RPS27, RPS27A, RPS27L, RPS28, RPS29, RPS3, RPS3A, RPS4X, RPS5, RPS6, RPS7, RPS8, RPS9, RPSA, RRAS, RRAS2, RREB1, RRM2, RTP4, RUMY1, RUMY2, RUMY3, RUMY4, RUNX1, RUNX3, RUVBL1, RWDD4, RYK, S100A10, S100A11, S100A12, S100A16, S100A2, S100A3, S100A4, S100A6, S100A8, S100A9, S1PR2, S1PR3, SAA1, SAAL1, SACK1A, SACK1D, SAGE1, SAMD9, SAMD9L, SAMSN1, SAP30, SAPCD1, SASH3, SAT1, SCARA3, SCARF2, SCIMP, SCNN1B, SCRG1, SCUBE2, SDC1, SDCBP, SDF2L1, SDHAF3, SDHC, SDHD, SDSL, SEC11A, SEC24D, SEC61A1, SEC61B, SEC61G, SELENOF, SELENON, SEM1, SEPTIN10, SEPTIN14, SEPTIN2, SERF1A, SERF2, SERINC2, SERPINA1, SERPINA5, SERPINB6, SERPINB8, SERPINE1, SERPING1, SERPINH1, SERTAD3, SETSIP, SF3B6, SFRP4, SGO1, SGO2, SH2B2, SH2D4A, SH3BP2, SH3PXD2B, SHC1, SHCBP1, SHISAL2A, SHKBP1, SHMT1, SHMT2, SHOC1, SHOX2, SIGLEC1, SIGLEC16, SIGLEC5, SIGLEC7, SIGLEC9, SIM2, SINHCAF, SIRPB1, SIRPB2, SIRPG, SIT1, SIX1, SIX5, SKA1, SKA2, SKA3, SLA2, SLAMF6, SLAMF7, SLAMF8, SLAMF9, SLC10A7, SLC11A1, SLC12A4, SLC15A3, SLC16A13, SLC16A3, SLC16A4, SLC17A3, SLC1A5, SLC25A13, SLC25A43, SLC26A2, SLC27A3, SLC28A1, SLC2A10, SLC2A4RG, SLC2A9, SLC30A7, SLC31A1, SLC34A2, SLC35A4, SLC35D2, SLC35F2, SLC37A2, SLC38A6, SLC39A1, SLC39A14, SLC39A8, SLC40A1, SLC43A3, SLC47A2, SLC4A2, SLC50A1, SLC52A2, SLC66A3, SLC6A9, SLC7A7, SLCO2A1, SLFN12, SLFN13, SLPI, SMAD1, SMAD5, SMAGP, SMARCC1, SMC4, SMCO2, SMCO4, SMIM11, SMIM3, SMIM30, SMN1, SMO, SNAI2, SNAPIN, SNCAIP, SNRNP40, SNRPB, SNRPC, SNRPD2, SNRPE, SNRPF, SNRPG, SNTB1, SNX20, SNX7, SOAT1, SOCS1, SOCS2, SOD2, SOX11, SOX2, SOX4, SP100, SP110, SP140L, SP6, SPA17, SPACDR, SPAG5, SPARC, SPATA1, SPATA12, SPATA6, SPC24, SPC25, SPDYE21, SPDYE5, SPDYE6, SPEGNB, SPI1, SPINK1, SPINK8, SPMIP4, SPOCD1, SPON2, SPP1, SPPL2A, SPRY1, SPRY4, SPSB4, SPTA1, SPTSSA, SQOR, SRA1, SRBD1, SRGAP1, SRGN, SRI, SRPX, SRPX2, SSBP1, SSR2, SSR4, SSX1, ST14, STAB1, STAP2, STC1, STC2, STEAP1, STEAP3, STIL, STING1, STK10, STK17A, STK17B, STK32A, STK33, STK36, STK38, STMP1, STON1, STRADB, STT3A, STX10, STX11, STXBP2, STXBP4, STYXL1, SUCLG2, SUGCT, SULT1C4, SUMF2, SUSD2, SYDE1, SYK, SYPL1, SYTL3, SYTL4, SZRD1, TAC4, TACC3, TAF12, TAGLN, TAGLN2, TANC1, TAP1, TAPBPL, TAS1R1, TASL, TBC1D3L, TBL2, TBX15, TBX19, TBX2, TBX21, TBX4, TBXA2R, TBXAS1, TCAF2, TCEA1, TCEAL9, TCF12, TCF19, TCF3, TCF7, TCF7L1, TCIM, TCIRG1, TCN2, TCTN1, TCTN2, TEAD1, TEAD2, TEAD3, TEAD4, TEFM, TENT5A, TERT, TES, TEX261, TEX9, TFAP2A, TFAP2B, TFEC, TFPI, TGDS, TGFB1, TGFB1I1, TGFBI, TGFBR1, TGIF1, TGIF2, TGM5, THBS3, TICRR, TIFA, TIMELESS, TIMM8B, TIMP1, TIMP4, TIPARP, TIPE2, TIPIN, TK1, TLCD3A, TLE6, TLR1, TLR2, TLR3, TLR5, TLR8, TLX1, TM4SF18, TM6SF2, TMCO1, TMCO4, TMED1, TMED5, TMEM100, TMEM102, TMEM106A, TMEM106C, TMEM131L, TMEM138, TMEM140, TMEM147, TMEM14C, TMEM150A, TMEM150B, TMEM154, TMEM176B, TMEM179B, TMEM204, TMEM216, TMEM217, TMEM218, TMEM243, TMEM253, TMEM255A, TMEM258, TMEM270, TMEM37, TMEM39A, TMEM43, TMEM45A, TMEM51, TMEM60, TMEM67, TMEM71, TMEM92, TMOD4, TMPO, TMSB15A, TMSB15B, TMSB4X, TMT1B, TMX1, TNC, TNFAIP6, TNFAIP8, TNFRSF10B, TNFRSF10C, TNFRSF12A, TNFRSF14, TNFRSF19, TNFRSF1A, TNFRSF9, TNFSF13B, TNFSF14, TNFSF8, TNIP2, TNNI2, TOP2A, TOR4A, TP53, TP53I13, TP53I3, TP53INP1, TP73, TPM2, TPM4, TPRG1, TPRKB, TPST1, TPT1, TPX2, TRAF3IP2, TRAF4, TRAIP, TRAM1, TRAM2, TREM1, TREM2, TREML2, TRIAP1, TRIB2, TRIB3, TRIM14, TRIM21, TRIM22, TRIM24, TRIM38, TRIM4, TRIM47, TRIM5, TRIM56, TRIM6, TRIM73, TRIOBP, TRIP10, TRIP13, TRIP6, TROAP, TRPM8, TRPT1, TRPV4, TSEN34, TSKU, TSPAN10, TSPAN11, TSPAN12, TSPAN4, TSPAN6, TSPO, TTC23, TTC27, TTC31, TTC38, TTI2, TTK, TUBA1A, TUBA1C, TUBB, TUBB6, TWF1, TWSG1, TXNDC17, TXNDC2, TXNIP, TXNRD3, TYMP, TYMS, TYROBP, UBA7, UBALD2, UBE2C, UBE2E1, UBE2L6, UBE2NL, UBE2S, UBE2T, UBL4B, UBQLNL, UBTD2, UCN2, UCP2, UHRF1, UNC13D, UNC93B1, UNG, UPP1, UQCC5, UQCRHL, USP18, USP3, USP39, UST, UXT, VAMP5, VAMP8, VANGL1, VANGL2, VASP, VAT1, VAX2, VCAM1, VCAN, VCL, VEGFA, VEPH1, VGLL2, VIM, VKORC1, VMO1, VNN1, VNN2, VPS25, VSIG4, VWF, WAS, WDHD1, WDR38, WDR5B, WDR62, WDR76, WEE1, WLS, WNT5A, WTAP, WWTR1, XBP1, XCL2, XIRP2, XKR5, XPNPEP2, XRCC2, XRN2, YAE1, YBX1, YBX3, YEATS4, YES1, YIF1A, YY2, ZBTB42, ZC3H11B, ZC3H12A, ZC3HAV1, ZC3HC1, ZCCHC9, ZDHHC12, ZDHHC4, ZFAND6, ZFP36L2, ZIC1, ZIC4, ZIK1, ZMYM1, ZMYND15, ZNF107, ZNF114, ZNF124, ZNF217, ZNF22, ZNF28, ZNF3, ZNF300, ZNF311, ZNF367, ZNF432, ZNF433, ZNF442, ZNF443, ZNF474, ZNF480, ZNF486, ZNF501, ZNF502, ZNF528, ZNF530, ZNF552, ZNF558, ZNF559, ZNF561, ZNF581, ZNF587B, ZNF599, ZNF600, ZNF616, ZNF627, ZNF660, ZNF677, ZNF683, ZNF69, ZNF700, ZNF724, ZNF799, ZNF813, ZNF850, ZNF878, ZNF880, ZNF90, ZNF93, ZNHIT1, ZSWIM4, ZWINT, ZYX

Column: JCMM-28-e18392-s006.xlsx-corr_lnc_with_mRNA_up_R_0_8-SNHG29
Genes (31): EEF1A1, EEF1B2, LSM2, RPL10A, RPL13A, RPL18, RPL18A, RPL23A, RPL24, RPL27, RPL27A, RPL29, RPL32, RPL35, RPL36, RPL39, RPL7A, RPL9, RPS11, RPS14, RPS15A, RPS16, RPS18, RPS21, RPS29, RPS3, RPS3A, RPS5, RPS7, RPS8, RPSA

Column: JCMM-28-e18392-s006.xlsx-corr_lnc_with_mRNA_up_R_0_8-ZFAS1
Genes (28): EEF1B2, FAU, RPL10A, RPL13A, RPL19, RPL21, RPL24, RPL27, RPL27A, RPL32, RPL35, RPL35A, RPL39, RPL5, RPL9, RPS11, RPS13, RPS14, RPS15A, RPS18, RPS21, RPS27, RPS27A, RPS29, RPS3, RPS3A, RPS7, RPS8

Column: JCMM-28-e18392-s006.xlsx-corr_lnc_with_mRNA_up_R_0_8-CCR5AS
Genes (15): ARL11, CD33, CD53, FCGR1A, GNGT2, GPR160, GPR65, HAVCR2, IL18, LAT2, LST1, LY86, MILR1, TIPE2, VAMP8

Column: JCMM-28-e18392-s006.xlsx-corr_lnc_with_mRNA_up_R_0_8-AL161785_1
Genes (48): ADAP2, ADORA3, ARL11, BTK, C1QB, C1QC, C3AR1, CCRL2, CD300C, CD300LF, CD33, CD37, CD4, CD53, CD86, CTSS, EVI2B, GPR34, GPSM3, HAVCR2, HCK, IL10RA, IL18, LAIR1, LAPTM5, LILRB4, MILR1, MS4A6A, MS4A7, NCF4, NCKAP1L, PARVG, PIK3R5, PTPN6, RASGRP4, RIPK3, SASH3, SCIMP, SIGLEC7, SIRPB2, SLC7A7, SYK, TBXAS1, TFEC, TLR5, TLR8, TNFSF8, VSIG4

Column: JCMM-28-e18392-s006.xlsx-corr_lnc_with_mRNA_up_R_0_8-PELATON
Genes (5): BCL2A1, CTSB, LILRA6, LILRB3, NCF2

Column: JCMM-28-e18392-s006.xlsx-corr_lnc_with_mRNA_up_R_0_8-LINC02611
Genes (50): ADAP2, ARHGAP15, ARHGDIB, ARL11, BATF, C1QA, C1QB, C1QC, C3AR1, CD300LF, CD33, CD53, CD86, CSTA, CTSS, DENND2D, FCER1G, FCGR1A, FCGR3A, GMFG, GPR65, GPSM3, HCK, IL10, IL18, LAIR1, LILRB2, LY86, MILR1, MS4A4A, MS4A6A, MS4A7, NCF4, PARVG, PTPN6, PYCARD, RGS18, RIPK3, RNASE6, SAMSN1, SNX20, TASL, TFEC, TIPE2, TLR2, TLR8, TMEM106A, TNFSF8, TYROBP, VAMP8

Column: JCMM-28-e18392-s006.xlsx-corr_lnc_with_mRNA_up_R_0_8-LINC01150
Genes (49): ABI3, ADAP2, ADORA3, ARHGDIB, ARL11, BTK, C1QA, C1QB, C1QC, C3AR1, CCRL2, CD33, CD53, CD86, CTSS, CYBA, FCER1G, FCGR1A, FCGR3A, GMFG, GNGT2, GPR160, GPR34, GPR65, GPSM3, HAVCR2, HCK, IL18, LAIR1, LAT2, LST1, LY86, MILR1, MS4A6A, NCF4, PARVG, PIK3AP1, PTPN6, PYCARD, SAMSN1, SASH3, SPI1, SYK, TASL, TFEC, TIPE2, TREM2, TYROBP, VAMP8

Column: JCMM-28-e18392-s006.xlsx-corr_lnc_with_mRNA_up_R_0_8-LNCAROD
Genes (35): ADAP2, ADORA3, ARHGDIB, ARL11, C1QA, C1QB, C1QC, CD33, CD53, CD86, CTSS, FCER1G, FCGR1A, GMFG, GNGT2, GPR65, GPSM3, HAVCR2, IL10, IL18, LAIR1, LY86, LY96, MILR1, MS4A6A, NCF4, PARVG, PYCARD, RGS18, SAMSN1, SRGN, TIPE2, TYROBP, VAMP8, VSIG4

Column: JCMM-28-e18392-s006.xlsx-corr_lnc_with_mRNA_up_R_0_8-GAS5
Genes (20): EEF1B2, RPL10A, RPL12, RPL21, RPL24, RPL27, RPL32, RPL35, RPL35A, RPL39, RPL5, RPL7A, RPL9, RPS15A, RPS18, RPS27, RPS27A, RPS3, RPS7, RPS8

Column: JCMM-28-e18392-s006.xlsx-corr_lnc_with_mRNA_up_R_0_8-AC138207_5
Genes (7): ADAP2, ARL11, CD33, LAIR1, NCF4, PARVG, TMEM106A

Column: JCMM-28-e18392-s006.xlsx-corr_lnc_with_mRNA_up_R_0_8-PSMB8_AS1
Genes (5): B2M, CASP1, PSMB8, PSMB9, RTP4

Column: JCMM-28-e18392-s006.xlsx-corr_lnc_with_mRNA_up_R_0_8-PCED1B_AS1
Genes (100): ABI3, ADAP2, ADORA3, ALOX5AP, ARHGAP15, ARHGDIB, ARL11, BATF, BCL2A1, BTK, C1QA, C1QB, C1QC, C1orf162, C3AR1, CACNA2D4, CCR1, CCRL2, CD14, CD300A, CD300C, CD33, CD4, CD53, CD74, CD86, CSTA, CTSS, CYBA, FCER1G, FCGR1A, FCGR2A, FCGR3A, FERMT3, FPR1, GMFG, GNGT2, GPR160, GPR34, GPR65, GPSM3, GPX1, HAVCR2, HCK, HCST, IL18, ITGB2, KYNU, LAIR1, LAPTM5, LAT2, LRRC25, LST1, LY86, LY96, LYN, MILR1, MS4A4A, MS4A6A, MS4A7, NCF4, NCKAP1L, NPC2, PARVG, PIK3AP1, PIK3CG, PTPN6, PTPN7, PYCARD, RGS18, RIPK3, RNASE2, RNASE3, RNASE6, S100A8, S100A9, SAMSN1, SASH3, SERPINA1, SIGLEC7, SIGLEC9, SIRPB2, SLC7A7, SNX20, SPI1, SQOR, SRGN, SYK, TASL, TBXAS1, TFEC, TIPE2, TLR1, TLR2, TNFSF8, TREM2, TYROBP, VAMP8, VSIG4, WAS

Column: JCMM-28-e18392-s006.xlsx-corr_lnc_with_mRNA_up_R_0_8-L3MBTL4_AS1
Genes (15): ARL11, BTK, CCRL2, CD300LF, CD33, CD53, CTSS, GNGT2, HAVCR2, IL18, LY86, MILR1, PARVG, RIPK3, TFEC

Column: JCMM-28-e18392-s006.xlsx-corr_lnc_with_mRNA_dow_R_0_8-LINC01771
Genes (7): DNAJC5G, GPR149, NPBWR1, SLC22A10, SLC22A9, SYCE1, SYT10

Column: JCMM-28-e18392-s006.xlsx-corr_lnc_with_mRNA_dow_R_0_8-AC079296_1
Genes (81): ANKRD30B, ANKRD34C, ATOH7, BHLHA9, C1QL3, C4orf50, CALHM1, CDH9, CHRNA2, CIDEA, CNGB1, CNNM1, CPNE9, CYP4X1, DLGAP2, DNAJC5G, DRD5, EIF4E1B, EPHA8, FADS6, FBXO40, GABRA6, GALNTL6, GLP2R, GNG13, GNG3, GPR149, GPR21, GPR52, GPR6, GPR61, GPR78, GPR83, HIPK4, HTR1E, HTR2C, HTR3B, HTR5A, KCNB2, KCNG3, KCNS2, KIF12, KLHL1, KLK5, KLK7, KRT222, LCN15, MAS1, MCHR2, MTUS2, NEUROD6, NPBWR1, NSF, NWD2, OPRM1, PABPC1L2A, PABPC1L2B, PNMA5, PNMA6F, PROKR2, RXFP1, SLC22A9, SLC26A8, SLC6A7, SLC7A4, SOHLH1, SOWAHB, SSTR3, SSTR4, STYK1, SYCE1, SYT10, TCERG1L, TMEM132D, TMEM272, TPH2, TRHDE, TRPC5, TUBA8, VIP, WNT10B

Column: JCMM-28-e18392-s006.xlsx-corr_lnc_with_mRNA_dow_R_0_8-LINC01202
Genes (62): AKAIN1, ANKRD30B, ANKRD34C, ATOH7, BHLHA9, CALHM1, CDH9, CNGB1, CPNE9, CREB3L3, DNAJC5G, DRD5, EIF4E1B, FADS6, FBXO40, GABRA6, GALNTL6, GNG3, GPR52, GPR6, GPR78, GPR83, HIPK4, HTR1E, HTR2C, HTR3B, HTR5A, KCNG3, KCNS2, KIF12, KLHL1, KLK5, KLK7, KRT222, LCN15, MCHR2, NEUROD6, NPBWR1, NSF, NWD2, OPRM1, PABPC1L2A, PABPC1L2B, PNMA5, PNMA6F, PROKR2, PYDC1, RXFP1, SLC22A10, SLC22A9, SLC26A8, SOWAHB, SSTR3, SSTR4, STYK1, SYCE1, SYT10, TCERG1L, TPH2, TRHDE, VIP, WNT10B

Column: JCMM-28-e18392-s006.xlsx-corr_lnc_with_mRNA_dow_R_0_8-AIRN
Genes (66): AGBL1, ANKRD30B, ANKRD34C, BHLHA9, CALHM1, CDH9, CHRNA2, CNGB1, CPNE9, DNAJC5G, DRD5, EIF4E1B, FADS6, FBXO40, GALNTL6, GLS2, GPR149, GPR21, GPR52, GPR6, GPR61, GPR78, HIPK4, HTR1E, HTR2C, HTR3B, KCNG3, KIF12, KLHL1, KRT222, LOXHD1, MAS1, MCHR2, MTUS2, NEUROD6, NPBWR1, NPHS1, NWD2, OPRM1, PABPC1L2A, PABPC1L2B, PNMA5, PNMA6F, PNPLA5, PROKR2, RXFP3, SLC22A10, SLC22A9, SLC26A8, SOHLH1, SOWAHB, SPATA31C1, SSTR3, SSTR4, STYK1, SYCE1, SYT10, TCERG1L, TMEM132D, TMEM275, TNNT2, TPH2, TRHDE, TRIM72, TUBA8, VIP

Column: JCMM-28-e18392-s006.xlsx-corr_lnc_with_mRNA_dow_R_0_8-LINC02822
Genes (125): ABCG8, AGBL1, AKAIN1, ANKRD30B, ANKRD34C, ATOH7, B3GNT4, BHLHA9, C17orf107, C1QL3, C4orf50, CA7, CALHM1, CAMKK2, CCDC85A, CCSER1, CDH9, CHRNA2, CIDEA, CNGB1, CPEB3, CPNE9, CREB3L3, CYP4X1, CYP4Z1, DLGAP2, DNAJC5G, DRD1, DRD5, EIF4E1B, EMX1, EPHA6, EPHA8, FADS6, FBXO40, FRMPD4, GABRA6, GALNTL6, GLP2R, GLS2, GNG13, GNG3, GOT1, GPR149, GPR21, GPR26, GPR52, GPR6, GPR61, GPR78, GPR83, GRIN3A, HCN1, HIPK4, HOOK1, HTR1A, HTR1E, HTR2C, HTR3B, HTR5A, KCNB2, KCNG3, KCNH5, KCNS2, KCNV1, KIF12, KLHL1, KLK5, KLK7, KRT222, LCN15, MAPK9, MARCHF11, MAS1, MCHR2, MTUS2, MYADML2, NAPB, NEUROD6, NPBWR1, NPHS1, NSF, NWD2, OPRM1, PABPC1L2A, PABPC1L2B, PNMA5, PNMA6F, PNPLA5, PPP3CB, PPP4R4, PROKR2, RXFP1, RXFP3, RYR2, SDR16C5, SLC22A10, SLC22A9, SLC26A8, SLC6A7, SLC7A4, SMIM10L2B, SOHLH1, SOWAHB, SPATA31C1, SSTR3, SSTR4, STAR, STYK1, SYCE1, SYT10, TCERG1L, TESPA1, TMEM132D, TMEM275, TNNT2, TPH2, TRHDE, TRIM72, TRPC5, TUBA8, VIP, VWA7, WNT10B, ZNF831
